Paper: PMC10682708
Source: Rummagene, which extracts columns of genes from supplementary tables. Genes are given as human symbols even where the study used another organism, and not in the table's order.

Column: fimmu-14-1268141.nxml--Gene
Caption: China for RT-qPCR using Bio-Rad CFX96 (Applied Biosystems, USA). These primers are listed in **Table 1**  The primer sequences of cuproptosis regulated genesForwardGAPDHAKAP9LYRM7ANK3MBNL1C6orf105
Genes (6): ADTRP AKAP9 ANK3 GAPDH LYRM7 MBNL1

Column: DataSheet_1.docx-0-Gene
Caption: signaling pathway, non-small cell lung cancer, Ether lipid metabolism, Wnt/β-Catenin signaling, and other ( **Figures S1A–C**)  Click here for additional data file
Genes (9): ADTRP AKAP9 ANK3 CENPK DDIT4L LIG4 LYRM7 MBNL1 TRERF1
